Gene lists read by software from the paper's tables and supplementary files (Rummagene). Names were converted to human gene symbols, whatever the organism studied; row order is not kept.

Genes (17): SHC2, LAMA1, LAMB3, ITGA4, TNXB, COL5A1, ITGA2, ROCK2, PRKCA, FLNC, COL5A3, ITGA7, RAC2, TNC, LAMC3, ITGB3, THBS2
Column: 12885_2018_4176_MOESM4_ESM.xlsx-KEGG_FOCAL_ADHESION-PROBE; 12885_2018_4176_MOESM4_ESM.xlsx-KEGG_FOCAL_ADHESION-GENE_SYMBOL
Caption: noteworthy that FLNC is also core enrichment gene in Focal Adhesion pathway (Additional file **4**)  Table S3. Enriched genes in Focal Adhesion pathway. (XLSX 11 kb)

Genes (5): MUC4, PBRM1, BAP1, SETD2, VHL
Column: 12885_2018_Article_4176.nxml--Genes
Caption: has approximate prognosis. We summarized the copy number mutations and single nucleotide variation of EC**1**  Mutation frequency of genes with single nucleotide variations in two groupsVHLPBRM1MUC4BAP1SETD2

Genes (15): FGF2, MAPK8IP3, NTRK2, FGFR3, CACNA1H, MAPT, DUSP5, FGF11, FGFR2, MRAS, NR4A1, RAC2, FLNC, PRKCA, MECOM
Column: 12885_2018_4176_MOESM3_ESM.xlsx-KEGG_MAPK_SIGNALING_PATHWAY-PROBE
Caption: is enriched with 15 genes, but only FLNC is core enrichment gene (Additional file **3**)  Table S2. Enriched genes in MAPK Signal pathway. (XLSX 11 kb)

Genes (14): MAPT, PRKCA, RAC2, FGF2, FGF11, DUSP5, MAPK8IP3, NR4A1, CACNA1H, FGFR2, FLNC, NTRK2, FGFR3, MRAS
Column: 12885_2018_4176_MOESM3_ESM.xlsx-KEGG_MAPK_SIGNALING_PATHWAY-GENE_SYMBOL
Caption: is enriched with 15 genes, but only FLNC is core enrichment gene (Additional file **3**)  Table S2. Enriched genes in MAPK Signal pathway. (XLSX 11 kb)

Genes (20): STAT5A, FGFR2, RASSF5, MECOM, PRKCA, LAMB3, ITGA2, RAC2, FGF2, FGFR3, KITLG, ARNT2, CEBPA, LAMC3, FGF11, MMP2, FZD5, LAMA1, MMP9, SPI1
Column: 12885_2018_4176_MOESM5_ESM.xlsx-KEGG_PATHWAYS_IN_CANCER-PROBE
Caption: among core enrichment (Additional file 2: Table S1). MAPK Signal pathway is enriched with 1**5**  Table S4. Enriched genes in Pathways in Cancer. (XLSX 11 kb)

Genes (19): RAC2, LAMC3, MMP2, ARNT2, FGFR3, KITLG, LAMB3, FGF2, CEBPA, FGFR2, FZD5, LAMA1, ITGA2, STAT5A, PRKCA, FGF11, RASSF5, SPI1, MMP9
Column: 12885_2018_4176_MOESM5_ESM.xlsx-KEGG_PATHWAYS_IN_CANCER-GENE_SYMBOL
Caption: among core enrichment (Additional file 2: Table S1). MAPK Signal pathway is enriched with 1**5**  Table S4. Enriched genes in Pathways in Cancer. (XLSX 11 kb)

Genes (17): CXCL10, SHC2, CCL14, CX3CR1, ADCY5, CCR5, RAC2, CCL5, PLCB4, JAK3, ROCK2, PLCB1, CXCL9, CCL2, CCL20, DOCK2, ADCY7
Column: 12885_2018_4176_MOESM6_ESM.xlsx-KEGG_CHEMOKINE_SIGNALING_PATHWA-PROBE; 12885_2018_4176_MOESM6_ESM.xlsx-KEGG_CHEMOKINE_SIGNALING_PATHWA-GENE_SYMBOL
Caption: Signaling Pathway containing CCL5, CXCL9 and CCR5 are also upregulated in EC1 (Additional file **6**)  Table S5. Enriched genes in Chemokine Signaling pathway. (XLSX 11 kb)

Genes (20): MRAS, ITGB3, FGFR3, FGF11, ITGAX, ITGA2, BAIAP2, ITGA7, ROCK2, ITGAL, FGFR2, SCIN, LIMK1, ITGA4, NCKAP1L, RAC2, FGF2, IQGAP2, PFN2, MYH14
Column: 12885_2018_4176_MOESM2_ESM.xlsx-KEGG_REGULATION_OF_ACTIN_CYTOSK-PROBE; 12885_2018_4176_MOESM2_ESM.xlsx-KEGG_REGULATION_OF_ACTIN_CYTOSK-GENE_SYMBOL
Caption: Actin Cytoskeleton pathway is significantly enriched and there are 1**2**  Table S1. Enriched genes in Actin Cytoskeleton pathway. (XLSX 11 kb)

Paper: PMC5851245
